Paper: PMC10080801
Source: Rummagene, which extracts columns of genes from supplementary tables. Genes are given as human symbols even where the study used another organism, and not in the table's order.

Column: 12911_2023_2146_MOESM3_ESM.docx-1-C2
Caption: Supplementary Material 3
Genes (5): C5, C4A, HLA-E, C6, C3
